Gene lists read by software from the paper's tables and supplementary files (Rummagene). Names were converted to human gene symbols, whatever the organism studied; row order is not kept.

Genes (14): BATF, CDK1, CDK2, CLIC1, CXCL12, DBI, FADD, FYN, IGFBP2, IL18, LRRC32, PDCD1LG2, RPS3, SLC10A7
Column: fimmu-13-1089792.nxml--Genes
Caption: CLIC1*CoefCLIC1+ CDK2*CoefCDK2+ SLC10A7*CoefSLC10A7+ BATF*CoefBATF + IGBP2*CoefIGBP2+ LRRC32*CoefLRRC32 (the sum of gene expression* coefficient index, **Table 2**)  The coefficient value of TRPs signatureDBIFYNIL18CDK1RPS3PDCD1LG2FADDCXCL12CLIC1CDK2SLC10A7BATFIGFBP2LRRC32

Genes (77): ABL1, ADA, AGER, AHCY, AHNAK, AKR1C4, ARG1, ATF6B, BATF, BTN2A2, BTN3A1, CADM1, CALML3, CASP3, CD24, CD274, CDK1, CDK2, CLC, CLIC1, CRTAM, CXCL12, CYP27A1, DBI, DCLRE1B, EPO, FADD, FOSB, FOXP3, FYN, GPAM, GPD1, GPN3, HHLA2, HMGB1, HOMER1, ICOSLG, IDO1, IFNL2, IGF1, IGF2, IGFBP2, IL12B, IL12RB1, IL18, IL1RN, IL2, IL23A, IL23R, IL27RA, IL2RA, ITM2A, JAK3, LGALS9, LIG3, LILRB4, LRRC32, LTBR, MRPL18, MRPL51, MS4A3, NFYB, PDCD1LG2, PRKAR1A, PRNP, PYCARD, RAN, RC3H1, RIPK3, RPS3, SCRIB, SLAMF1, SLC10A7, STAT5B, TMIGD2, TNFSF9, ZNF830
Column: Table_3.xlsx-Supplementary_Table_3-Supplementary_Table_3
Caption: Click here for additional data file

Paper: PMC9885161
